Paper: PMC12037244
Gene lists read by software from the paper's tables and supplementary files (Rummagene). Names were converted to human gene symbols, whatever the organism studied; row order is not kept.

Column: ANU2025-6564426.nxml-Table_2-Gene
Genes (6): ATF6, DDIT3, GAPDH, IL10, MAP3K5, MAPK8
